Paper: PMC11899936
Gene lists read by software from the paper's tables and supplementary files (Rummagene). Names were converted to human gene symbols, whatever the organism studied; row order is not kept.

Column: 13287_2025_4164_MOESM1_ESM.pdf-22-Gene
Genes (14): COL1A1 MT-ATP6 MT-ATP8 MT-CO1 MT-CO2 MT-CO3 MT-CYB MT-ND1 MT-ND2 MT-ND3 MT-ND4 MT-ND4L MT-ND5 MT-ND6

Column: 13287_2025_4164_MOESM1_ESM.pdf-22-Gene_1
Genes (10): COL1A2 COL3A1 COL5A1 COL6A1 COL7A1 FN1 GREM1 HMCN1 PAPPA PXDN

Column: 13287_2025_4164_MOESM1_ESM.pdf-22-Gene_2
Genes (14): ADAM12 ANPEP EGR1 GPNMB HMGA2 MMP1 MMP2 NR4A2 POSTN REV3L SLC5A3 THBS1 THBS2 TP53INP1

Column: 13287_2025_4164_MOESM1_ESM.pdf-22-Gene_3
Genes (16): APP ATF3 ATP13A3 COL4A1 COL5A3 CPD CTSD HES1 ITGA11 LMO7 LOXL2 NFKBIZ NRP2 SAT1 SLC2A3 UACA
